Paper: PMC7987546
Source: Rummagene, which extracts columns of genes from supplementary tables. Genes are given as human symbols even where the study used another organism, and not in the table's order.

Column: main.nxml--Gene_s_at_Locus
Caption: the review by Erdmann et al. (45). The additional 8 variants are summarized in **Table 1**  Eight Newly Discovered Genetic Risk VariantsHLC-C,HLA-B, HCG27TTC32-WDR35GUCY1A3C6orf10ATP2B1C6orf105PLCL2AP3D1-DOT1L-SF3A2
Genes (5): ADTRP, ATP2B1, GUCY1A1, PLCL2, TSBP1
